Paper: PMC6258452
Gene lists read by software from the paper's tables and supplementary files (Rummagene). Names were converted to human gene symbols, whatever the organism studied; row order is not kept.

Column: 12935_2018_691_MOESM2_ESM.txt--id; 12935_2018_691_MOESM1_ESM.txt--id
Caption: analysis of this study were from 507 sample data, including 475 LUAD samples and 3**2**  Additional file 2. Expression levels of 118 methylation-driven genes
Genes (96): ACTRT3, ACVRL1, AGR2, ANXA2R, AQP1, ART4, ASCL1, B3GALT2, BST2, C19orf67, CCDC181, CCDC8, CFTR, CLDN8, COX7A1, DAPP1, ECSCR, EFS, ELF3, ERN2, F2RL1, FES, GALM, GBP4, GIPC2, GKN2, GSTM1, GSTM5, H3C6, HCAR1, HORMAD2, HOXB2, IFNLR1, IRX1, IRX2, ITPRIPL1, KCNE3, KLHDC9, KRT20, LRATD1, LRRC4, LRRIQ4, LYZ, MAGEB2, MPV17L, MUC13, NEFH, NQO1, NR0B1, OXT, PIGR, PLAU, PLSCR4, PPP1R14D, PRICKLE4, PRR19, RAB34, RABGGTB, RASSF10, S1PR1, SLC6A11, SPDYC, SPMAP1, SRPX2, SULT1C4, SULT4A1, SYCP2, TBX4, TCP11, TIE1, TK2, TMEM63A, TMEM88, TUSC1, USHBP1, WBP2NL, ZNF257, ZNF300, ZNF334, ZNF382, ZNF418, ZNF43, ZNF454, ZNF471, ZNF492, ZNF502, ZNF578, ZNF582, ZNF677, ZNF69, ZNF701, ZNF728, ZNF879, ZNF880, ZSCAN1, ZSCAN23
